Source: Rummagene, which extracts columns of genes from supplementary tables. Genes are given as human symbols even where the study used another organism, and not in the table's order.

Genes (5): CD274, GAPDH, IL2, IL4, TNFSF4
Column: 12865_2025_Article_733.nxml-Table_1-Gene

Paper: PMC12236027
